Paper: PMC5670244 (part 17 of 24)
Source: Rummagene, which extracts columns of genes from supplementary tables. Genes are given as human symbols even where the study used another organism, and not in the table's order.

Column: 41598_2017_15221_MOESM6_ESM.xlsx-GlattOut-Unnamed_177
Caption: The constructed network contained 21**5**  Supplementary Table 5
Genes (298): HMGCS1 GALNT7 RNF170 NUDT21 TIMP2 NDEL1 RAD23B MED10 RINT1 ZNF91 ZBTB34 NLRP6 WDR13 RAB1A GABARAPL1 USP24 MEGF9 TOMM70 FYCO1 TMEM127 EXOSC10 TOLLIP MAGED1 S100P ZNF146 YY1AP1 MCCC2 RNF13 VWA5B1 MBD6 KMT2E STXBP2 ZNF582 MOB3A TIMM21 KPNB1 ZNF250 GABARAPL2 LYN STAU1 STX10 MRPS27 SLC6A6 DDX47 PREX1 NOM1 SDAD1 UFC1 GTF3C3 MRPL1 PACSIN2 VASP R3HDM4 SLC25A12 POMGNT1 PRKACA NKIRAS2 FNIP1 NCF1 MAP2K3 RABL3 HINT3 SLC16A3 ITGB7 MYO1F PREPL NUMB RIN3 RP2 ZFYVE16 PCMTD1 PHF14 BLTP3B PPP1R10 PRKAR1A TAB2 MORF4L1 FIGNL1 NOC3L NUP160 EXOC2 POLR3A WIPI2 TMCC3 UTP15 CDC50A HGS KIF27 UBFD1 PHLPP2 ITGA5 ZNF181 RAB27A WAS MSTO1 MIER3 MCPH1 FTSJ3 PFKFB4 SPOPL NUBPL IKBKG PTGS2 PINX1 N4BP1 GSK3A HAUS6 IER3IP1 WDR1 MAP4K4 ZNF92 NPEPPS SURF2 ZFAND3 WDFY4 DOK1 DIS3L2 HNRNPK DENND11 SMNDC1 GLYR1 PM20D2 VPS8 OSBPL2 WDR74 IP6K1 NOP58 RASGRP4 RGS14 NTHL1 EXOSC2 TSTD2 PPM1F RSPH14 RAB35 RAP1GDS1 NDUFA9 VPS36 DENND10 PXN ETS2 NOC2L PBX2 IPMK CMTR2 NDUFB8 NIPA1 TRIM23 TRAM1 YTHDF3 NOP56 TP53RK WAC SUSD6 ZNF394 FAM53C DNAJC19 UBE2B EIF4EBP2 SP3 SLC25A44 TRMT1 KCNJ15 RNF24 FTO SLC9A1 TMEM63A RASSF3 UBA1 TLCD5 PAIP2 RPL23A NPM1 TOR1AIP1 H3-3B KIAA0825 STAT6 RNF169 ZCCHC4 NR2C2AP ZNF709 PLCG2 MRPL46 WDR75 SMG7 NIN SNAPC3 PIGW RPL27A RFX1 ZNF639 H2AC6 MIDN IKBIP SEC14L1 GTF2H3 KDM4B NDUFA6 ZNF517 UBXN2B MSN SMYD5 VPS33B DDX24 SH3BP5L TFE3 ZNF117 NEMP1 PPP1R15A TIMCC ZNF148 RAP1A SCPEP1 MESD PRAM1 ZNF10 STX3 PPID OTUD4 TIMM22 SPI1 PI4K2B SCML4 RGS2 IFT74 ST6GAL1 TMF1 HMG20A MTMR3 SYNJ2BP NECAB2 RASSF2 RAPGEF2 ZNF549 NRIP2 ST6GALNAC2 TRAF5 IL6R IFRD1 MAP4K1 RTN3 WDR76 NEMP2 TRAF3IP3 RBAK RNF149 RRP1B PGM1 RCOR1 TARS3 KDM5D NIF3L1 STAT3 SLC12A6 HDHD2 RNF130 TUBGCP3 RRM2B UBR2 KCNE3 SMC5 WDR46 MMP25 POLR3C IGF1R MXD1 OSBPL11 IL1R1 TMEM33 ZNF570 SIPA1 SAMM50 DYNC1LI1 SMG5 SIRPA MARK2 SHOC2 OSGIN2 TMEM164 PYGL PPP1R3B VMP1 SLC25A34 NUP188 RAB7A ZNF217 DPH7 COP1 KRAS IFNGR2 RHOA SAMD4B PIBF1 TOMM40 TNFAIP2 MARCKS PDIK1L PSMD6

Column: 41598_2017_15221_MOESM6_ESM.xlsx-GlattOut-Unnamed_179
Caption: The constructed network contained 21**5**  Supplementary Table 5
Genes (308): NFYA TNFAIP6 XPO4 SLC6A6 ZNF225 MANBA PCBP1 ZBTB48 SOD2 MAPK11 ZNF571 RXYLT1 SNRNP40 XPC RPAP2 HNRNPA3 IGF2R IARS1 WAS KRABD5 GCC1 PRDM8 EXOG PORCN MOB3A FTSJ1 FYCO1 ZNF383 SCFD2 PPIF TADA1 STAG2 HMGCR RIN3 TNFRSF25 PIP4P2 PACS1 ELP1 NEDD1 PCYOX1 NXT2 TRAP1 PRPF38A RNF220 SNRPA1 STAT5A MKRN1 SMPD4 UTP20 INMT TOMM70 NKIRAS2 RAP2C DCAF1 NUAK2 TMEM128 RAC1 FKTN SUPT3H KIAA1191 TAX1BP1 NCF2 RNF13 GCA G3BP1 WDR26 WDR59 ZFAND3 CFAP97 USP5 SLC39A10 ZBTB39 PCMTD1 MRPS9 HCLS1 SREK1IP1 PIGU ZBTB35 URM1 PPP4R1 URI1 PLEKHM3 PREX1 DNAJC2 ZNF23 TRIB2 TASOR PTBP3 TAF6L PHF23 SLC35A2 GNAI2 NOP10 NPM1 H2AC18 ZNF7 MNMIP1 SDR42E1 NAA38 SIK3 NUDCD3 TPP2 MYO1F MECR ITSN2 NUP188 PAK2 KLHL2 MRPS21 NT5C2 TSC22D4 NOLC1 WIPF2 TMEM33 ZDHHC18 RTN3 TIPE2 WAC MIS12 MCCC2 PILRA CYB5B NNT TMEM109 ELAC2 RAD1 PSMB2 ZNF217 GAB2 NUP98 PALB2 PELI1 RNF14 MKNK2 RTF1 MRI1 KDM6A RTN4 SLAMF6 ZNF649 RICTOR PPP1R3B GTPBP8 ZNF318 MRPL35 LASP1 WNT10B KIF13A THAP12 RCOR1 NUP58 MPP1 ZNF267 SOS2 RSBN1L SDF2 USP3 RHBDD1 NKAP TP53INP1 IL6R MTMR14 NDUFA9 MXD1 TRIM32 TRPC4AP RAB5C SUPT4H1 NR1D2 ULK1 UBXN4 RRP1B ZNF33A RBM47 SEMA4C RPF1 WEE1 THBD EXOSC8 HMGN3 SOWAHD MLX PIGL ZNF658 RPAIN JPT1 PELI2 SLC12A6 SMARCAL1 METAP1 ZXDB WDFY3 NEMP1 KDM4B IKZF4 NUP205 MEFV PA2G4 TDP1 MINPP1 ZRANB1 RALB TNNI2 UBA3 MAPK1 RNF130 RNF26 DEDD2 SRGN PPM1B RPS19 RIPOR2 STXBP2 RASSF2 NUCKS1 SPOCK2 TM9SF1 ZNF827 HAL PTCD3 SYNJ1 UBE4B IST1 PSMC2 MRPL57 SNRPD3 MBOAT7 MYO5A STX3 LAMP2 VPS45 ZNF586 SMG7 PLCG2 ZBTB9 ZMPSTE24 HSBP1 PIGK RRP15 REPS2 SET RPL3 R3HDM1 PPT2 MNAT1 DEDD NEMP2 GBE1 CMTR2 RPS6KA1 PARP15 REPS1 NOP56 NUMB NFE2 ZNF281 ZNF639 TNFRSF1A TNFRSF10C RAB24 EIF2B5 TMEM154 KDM2B PIGN TUBG2 KDM6B DPY19L4 MARK2 IMPDH1 EXOSC2 STARD10 WWP2 RELT S1PR1 SESN2 TRIM13 SNRPN MRPL9 SEC14L1 PHF14 POLR1C SUSD6 RAB5B ZNF232 SPI1 WDR5 NAA15 SPOPL EXOC2 GTF2H3 RASGRP4 UBTD1 RNF40 YWHAZ PMS1 IL1R1 JDP2 OSTF1 PXN GTPBP4 PTPRC USP15 TWF2 ROPN1L PITRM1 STRADA DNAJA3 OTUD5

Column: 41598_2017_15221_MOESM6_ESM.xlsx-GlattOut-Unnamed_181
Caption: The constructed network contained 21**5**  Supplementary Table 5
Genes (294): NUP43 MNT NPM1 ZDHHC18 IL10RB RP2 TNFSF10 TRUB1 RTN4IP1 OTX1 ZWILCH DNMT1 ZFPL1 PDIK1L WDPCP ZNF354A STX6 TMEM164 METTL13 TNFRSF10A SP1 DENND3 MOCS2 OGFOD1 SERTAD1 GBA2 TP53RK ZFAND3 GPALPP1 TMEM168 PPP4R2 MKNK2 MEFV RHOG ZNF586 MUL1 PDCD11 PHF10 ZNF592 CYP2U1 SCMH1 ZNF782 EXOSC10 IL17RA USP54 PLXNC1 PREX1 PRKAR1A PPP1R3B RFC1 OSGIN2 NR1H2 F11R KAT8 NRM HACE1 ZNF232 TNRC18 ITPRIP SRXN1 SCLT1 STK25 ZSWIM6 WBP4 RTN3 SIK3 MAP3K2 PUM3 LRP10 TET3 REPS2 DYRK2 KDM6B MIDN SUPT4H1 NOLC1 ELOVL5 TAF9 MRPS25 ZNF804A PGAM5 TSEN2 TOP3A SDCBP PPP1R10 SERPINH1 KDM7A IKBKG MPZ SMARCAD1 EXTL3 RAB7A OSBPL11 PDE8A GCLC SPI1 PIBF1 TRAK2 UBA3 TRMT11 PELI2 KIAA0040 MYO1F RABGEF1 MMAA SRRD SULT1A1 RAF1 NGDN MCM3 POLA1 NUP58 RNF146 TAF7 WDR6 MTF1 DEF8 TSPYL4 PNO1 NFIL3 RNASEH2B NUP133 SMYD2 PPP3CC R3HDM1 PINK1 MRPS27 SYNJ1 OSBPL2 SIPA1L1 MBD6 TTC31 NONO SLC4A7 SPIN1 STYX VASP ZNF106 IL1RN NUP205 MDH1 ZNF584 EIF3B THOC5 RRN3 HEBP2 SRSF11 S100A9 MRPL42 PRRC2A RYBP UPF2 YARS1 PPP1R13B PURA SIPA1L2 PTAFR IMMT TRIB1 HECA GCA PILRA NUP210 TALDO1 NCBP1 R3HDM4 XPNPEP1 RNF170 NOL6 LAMP2 RTN4 TSG101 NOP56 MPHOSPH9 HACL1 TRIM25 RBAK PMS1 KIF3A MTERF3 FBXO25 HAUS4 ZNF701 MRPL17 SLC9A1 SNX10 LAT2 RALGAPA2 PDP2 SMYD4 STAG2 ZNF263 RFFL ZXDB TAOK3 PACSIN2 NVL ZNF267 HNRNPH2 SYNCRIP STAT5B UPF1 KRABD5 HSPA9 SQOR RPF1 HCLS1 ZNF226 TREM1 TRIM59 MRPS2 KIF13A MNDA PRPF39 LRIG2 MIMS1 PLXDC2 GRB2 ZNF32 SF3A3 RPP30 TRIM16 HLX UBXN2B RHOA ZBED5 PRKCQ UCHL5 NOP2 PECAM1 OPA1 IVD SVIP RMND5A ZMYND11 N4BP1 GGA2 TNK1 POLG2 CYRIB SLC22A4 UBE2W SPAG16 RHOH SP3 RRP1B RAB21 ARHGAP45 PBX2 MCCC1 KPNB1 REXO2 GABARAPL2 POLR1F ZBTB34 TOPORS IP6K1 METTL2A ZNF41 FMNL1 EXOSC9 WNT10B INTS2 DNAAF10 TBC1D23 NCF4 ICAM3 MOB3A PXK HNRNPA3 SEC22C RNF19B USP32 ITFG2 NOL10 VPS13A SLC6A6 RERE GAB1 NUP188 RASSF3 NUDCD1 UBE3B MTIF2 WDR59 TP53INP1 NUMB SORL1 IL6R MEGF9 DNAJC24 RBMS1 KIDINS220 VAV3

Column: 41598_2017_15221_MOESM6_ESM.xlsx-GlattOut-Unnamed_183
Caption: The constructed network contained 21**5**  Supplementary Table 5
Genes (287): SUV39H2 PXN RRAGC RAB33B ZFP28 TBCC TRIM52 RP2 SIRPB1 PHF21A RILPL2 MPP1 VEZF1 PEX1 FRAT1 MED12 RPIA IL1RN H2BC12 NOP58 DNTTIP1 OSBPL2 S1PR1 NUP214 SRGAP2 RPL35 SLFN12L NPEPPS ZNF217 HNRNPH1 CYTH4 TAX1BP1 JKAMP PRDM8 MSH2 SERPINH1 MRPS30 TALDO1 LSG1 PPP3CC IFITM2 POLH TBK1 UBA1 SCLT1 GDI1 NCBP2 SSBP1 LRP10 TMEM209 WDR47 S100P UGP2 STK35 SH3BGRL3 OAZ2 STARD10 ZNF562 VAMP3 MRPL3 TCEAL1 VDR HNRNPR STK40 PINK1 IRAG1 PHLPP2 OSBPL11 RNF44 MNAT1 MSL1 OPTN ZNF568 THEM4 WDR26 SHPRH PMS1 SERTAD3 SMAP2 TOP1 ZNF91 PYGL TAOK2 IL6R SRGN POLA1 SLC2A11 MSN NR1D2 H3C4 PACSIN2 S100A9 NOM1 RCOR1 ILKAP OSCAR GCA JRK ULK1 LANCL1 KLHL21 MBNL3 MOB3A ZNF226 SLC12A6 RAF1 SHQ1 NDEL1 ZNF804A PPFIA1 PRKCD TSC22D4 MXD1 GDAP2 ORMDL3 KPNB1 RPAIN PELI2 KDM4C NOP14 PLXNC1 IMPDH1 RABIF DENND5A RGS19 SDAD1 GCLC EVI2A HNRNPK GNAI2 RBM19 WAS PPP1R15B USP9Y MX2 H3-3B NSFL1C RAPGEFL1 MAPK1 PDLIM7 NAIF1 RPS6KA1 FAM120A PAF1 FAM120C MRPL48 HTATSF1 ZNF646 UBR2 SCMH1 MGAM NQO2 SPAG9 KIF22 MRPS5 WDFY3 RRP15 GBA1 TRMT61B PRPS1 TDRKH TOP3A USP19 TPRG1L RMI1 MLF2 TYW1 UBA3 RAPGEF2 RALB TLE3 YARS2 POLR3A ZFP36 EDEM2 HNRNPA3 PTCD3 MCTP1 METTL13 NUP54 MTIF2 UBE2W WDR18 UNC119 EXOSC8 REPS1 SNN YPEL5 SREBF2 PRMT7 ZRANB1 TBC1D23 MTO1 TPM2 TPD52L2 ZFYVE16 HLTF NCOA2 VPS4B RNF170 KLF12 ZZZ3 PHC2 STX3 YTHDF3 LAMP2 SLC19A1 NAP1L4 TECPR2 ITPRIP MMAA NSUN7 OTUD6B S100A12 TIMCC PDIK1L KIAA0232 H2AC6 PTBP3 ZWILCH YY1AP1 RASGRP4 UFL1 PGAP3 TRPV2 HCFC2 LBR SEC14L1 WWP1 NRIP2 JDP2 PSMB2 PPM1F ATOSB ZNF227 TARS3 MPZL3 DENND3 TOPORS RPS6KA5 SPATA2L PSTPIP1 NUP210 XPO6 SOS2 MDC1 UBAP1 NUP35 WDR6 MRPS31 COP1 SDCBP FAM53C TRAF5 TTC3 OSBPL9 FCGR2A NADK2 RAB3D ZNF608 PCBP1 P2RY13 SRSF6 SLC11A2 STAT6 MCCC2 ELAC2 SLC25A38 TXNDC12 UBE2H ZNF251 RFX5 RBM41 ZNF184 SP3 OS9 STK38L OSGIN2 ZNF331 TAB2 POU5F1 SP1 SOD1 JMJD4 GIMAP6 NOL11 EXTL2

Column: 41598_2017_15221_MOESM6_ESM.xlsx-GlattOut-Unnamed_185
Caption: The constructed network contained 21**5**  Supplementary Table 5
Genes (283): MTA1 TMEM192 ZDHHC18 RGS2 RCN3 ZBTB39 ZNF32 IARS2 PAK1 TRUB1 POLR3C ELOVL1 PNPLA1 GNAI3 MRRF PRKX S100A6 DBF4 RNF13 HNRNPH1 MTCH1 LAMP2 LEO1 KPNA5 GK TXLNG MRPS35 FLI1 PAQR6 NFE2L1 SRSF8 TIMM44 MRPS9 SPOPL SLC41A3 USP14 KLHDC4 PPP5C TP53INP1 MMAA RRM2B GCA ZNF234 ZNF487 UBR2 HPS5 NUMB PCBP1 SLC25A37 XPR1 SERINC1 KTN1 FAM53C RIPOR2 MXD3 VPS8 OSBPL11 POLR3E NR2C2AP P2RY13 SUDS3 SIDT1 KBTBD2 RXRA STARD4 PHF2 IL6R YIF1A RRP15 TRIB2 PTPRE NUAK2 FRAT2 NOTCH1 REPS2 ITPKC UFM1 SLC19A1 PXN MRPL50 PTMA TARS3 SLC26A2 WIPF2 SPI1 TSR1 RNASEH1 MAP3K4 MSL1 SMARCAL1 PHAX RXRB RANBP6 NECTIN1 MRPL9 ITPRIP RALBP1 KIAA0319L UPF1 PHF20L1 P2RY8 ZDHHC7 MCCC1 PPP1R11 OSGIN2 LPAR2 SLC25A30 TASOR GNB2 KCNE3 PSME3 RTN3 NPEPPS TFB2M SLC44A2 MSL2 ZNF253 PPP1R3B EXOSC9 POLR3A NDST1 ELP2 PATZ1 HSPA1A MMP25 IP6K1 RTN4 SP4 MOB3A PIGK PKN2 ZNF280C POLR1C VPS13A PSEN1 RNF170 SP3 OS9 TCEA1 SDCBP ELOVL5 RPL26 PLRG1 RNF130 NVL NOL7 QTRT1 KIAA0825 STAT3 TFAP4 SIPA1L2 TAF1B HMG20A TMCC3 PPP2R1B UBAP1 SSH2 RBMX PRKACA YPEL5 OGFOD1 STK16 KDM4C MKRN1 UBE2W ZNF75A SHPRH SESN1 RPP21 UBE2H NCF2 PHC3 SRSF7 MYO1F SEC14L1 SRPK2 PNRC1 TTC12 POLR1B ZNF250 POLR2M INMT SRSF4 TDRD3 STK40 STX3 UNK NSUN2 HSDL2 RBM22 SSB ZNF263 SPEN DET1 TBC1D30 TTC14 NCF4 SART3 LASP1 PHF21A GFER IFNGR2 WDR20 UGP2 THNSL1 DPH2 PAAF1 ZFP36L1 VDR ZNF512B ZBTB4 METTL2A LETM2 RNF40 GLT1D1 R3HDM4 HMGN3 GDI1 PADI2 UBB PLIN3 NDEL1 MOCS2 SHMT2 EVL HCK TIMCC HCLS1 MED10 PRPSAP2 ZNF572 UNG WBP2 SCML4 UBN1 MRPS18B ZNF267 TC2N UBXN2B PREX1 RASGRP4 KMT5B NUBPL NUP88 DENND10 LRTOMT TOLLIP MXD1 SEC22A MAEA NOP10 SORL1 PIP4P2 FAM131A ZMYM3 NECAB2 SKIC8 REM2 RRP8 MRPS30 RAB5B MEFV TLE4 YIPF3 SLA PIK3CB TBCC TRIP4 SLC36A1 NFAM1 GIT2 TGFBR2 TRIM16 KCMF1 PIK3CD WDR89 RBPJ RAD23B RASSF2 RWDD2A GEMIN2 SP1 OXCT1

Column: 41598_2017_15221_MOESM6_ESM.xlsx-GlattOut-Unnamed_187
Caption: The constructed network contained 21**5**  Supplementary Table 5
Genes (283): PHAX TFE3 PPIP5K1 RAB18 MRPL1 SMYD5 S1PR4 SPEF2 MAP7D3 TRIOBP NGDN SNX18 ST6GAL1 PPIH PAIP2B DGCR2 UBE4B ELP2 DHTKD1 WDR26 RBM22 SIGIRR WAS NRDC SYNCRIP IER3IP1 MTERF2 TTC27 SHMT2 ZC3H11A PINK1 ZNF3 UBASH3A PTPRJ FAM120A RCOR1 UTP15 PPP4R1 FNDC3B ZNF76 SMG7 RBBP7 OPTN SERPINA1 NAA25 MYO1F UPF3B NAIF1 ZDHHC7 PSME3 RALB HMGN3 UMPS STAU1 NUMB SLC7A6 TTC4 MOB3A MRPL19 NUP133 SERPINI1 IQSEC1 ENTPD1 SLC19A1 SLC35A2 PHLPP2 GDE1 GLIPR2 TAF1B PRKCQ ZNF765 PPP1R16B DCP1B NNT NDC1 ZFYVE16 LIN7A RNF111 RRP8 RORA SERINC1 PLXDC2 SAAL1 ZFAND5 PAFAH1B2 KLHL8 TMEM45B FTL LST1 METTL9 MPZL3 SP1 P2RY13 ITPRID2 OSCAR MINDY1 MTX3 SLC35B2 RNF146 NBR1 KRABD5 PWP1 LILRA2 UBE2W USP5 MIMS1 UCKL1 THYN1 PPT2 SACS MEGF9 QTRT1 UROD ZDHHC17 NFIL3 RAB5B TUBB4B POU5F1 RASSF3 SIRPA H3C4 KCMF1 TMEM167B MOCS2 TLR4 MED28 UNK EXOC8 GOLGA2 NKRF PTEN XPNPEP1 TLR1 RYBP ITK NDEL1 OSTM1 TNFRSF10C PXN RBM23 SLC45A4 RNF114 MANSC1 ZNF133 SMYD4 MRPS9 STAT6 EPRS1 SAMD4B SDCBP SLA TIMCC KIAA2013 ZNF691 ZER1 USP53 NFE2 STX3 RPL26 HCLS1 IPO9 RPL21 TBL1X RPP38 MYO9B MTFMT RDH11 XPO6 IGF2R OGFR ZNF268 MTMR10 SEMA4D DPH3 REM2 NR2C2AP TALDO1 TDP1 RXRA SETD4 RHOG ZFP36L1 WWP2 KLHL2 TAB2 SAT1 NRBF2 RELT MRPS17 PLEKHM1 RFC4 PAK2 RAB7A RPS19 SLC44A2 RABL3 PHF14 ST6GALNAC2 SPI1 COP1 N4BP1 STXBP2 TGFBR1 PKN2 SRRD PARP8 PPFIA1 GOSR2 FBXO21 NTNG2 NSMCE3 ORC5 PDAP1 NCF2 SPOPL PNPLA2 PCBP1 LARP4 HNRNPH1 ZBTB9 HTRA2 TGFBRAP1 GK IARS1 TRMT1 ZC3H8 MCCC2 GPALPP1 PIGO ZNF267 HPCAL1 JDP2 LRFN1 PIK3CD ZDHHC18 PPP1R10 PTPRE KCTD21 POLR1E PACSIN2 PNPT1 PAIP2 RAD1 USP32 MED13 THOC1 HSPA6 KDM6A MSL1 IL1R1 RER1 NEDD9 PCMTD1 IFRD2 GEMIN5 SDAD1 PCCA H2AC6 ZBTB5 IPMK KRR1 KDM2B GNG5 TRAP1 SUGT1 KIF20B ZXDB PPP2R2D ZNF280D TRIM21 SLC6A6 OSBPL2 SAMD10 SFXN1 TFB2M MRPS27 GFM1 RGS2 SUPT4H1 MAN2A2 R3HDM1 OS9 MSN

Column: 41598_2017_15221_MOESM6_ESM.xlsx-GlattOut-Unnamed_189
Caption: The constructed network contained 21**5**  Supplementary Table 5
Genes (283): EXOSC10 FANCC SETMAR GLT1D1 ZNF441 IP6K1 STAMBPL1 MTMR3 NIPAL3 PAIP2B SERPINH1 RNF115 SCMH1 GOLGA8B OXCT1 MRPL1 LRP10 TMF1 THUMPD3 SC5D MAPK3 ZNF3 MSN TBKBP1 RFTN1 SAP30L ZNF217 HSPA1A TNFRSF1A RB1CC1 DIP2B KIF20B TXNRD1 PAK2 ZNF800 RNF149 NOL10 PACS1 SSH2 MIS18A LANCL1 USP32 VAMP7 YIPF3 SHOC2 PHF6 HSPA9 PCCA SFXN5 RNF125 RAB27A ZNF813 ZNF263 FAM53C TLR9 TOMM70 FNIP1 VASP FBRS GGA3 NUP35 PPIP5K1 SSH1 POLR1F USP9Y PXN KIF1C TLCD5 MTFMT PRDX5 NADK2 TGFBR2 PAN3 NECAB2 SETD1B SAP130 SLC35B2 TIMM21 SAT1 TMEM115 RAB3D IST1 KIFAP3 PDLIM7 RAB33B PDE6B SELPLG SRPK2 ZFP30 OPRL1 YIPF1 TMCC3 TRIM25 RCOR1 TXNDC17 NCF2 KDM6A GGA2 RIN3 PKN2 NLRP12 RPL22 TMEM59 SRPRB REPS2 MANSC1 SHMT2 VAMP3 IFT46 WWP2 LLPH PMS1 POLR2B MPRIP SORL1 SGK1 WDR4 POLR1B PRDM15 FCGR2A UBTF MSL1 HSDL2 DHX15 POGLUT3 TIMP2 SELENOI SVIL SUPT7L ZNF621 TAB2 PLEKHO2 IBTK USP19 MAP3K5 ZDHHC7 RHOG SIRPB1 NRBF2 MSMO1 WRN KIAA0232 ATOSB PEX1 RTN4IP1 NAPEPLD PURA MYEF2 TSPYL2 DCTD H3C4 PPP1R18 PREX1 ZDHHC4 IL17RA PIBF1 MAP1LC3B2 TAF12 SLC45A4 SLC25A32 SPI1 MRFAP1 RALGAPA2 SDCBP PCID2 ST8SIA4 PIP4P2 SETDB2 RAB5C TMEM209 ITGA5 IQGAP1 PPP1R3B P2RY8 NUP214 ULK3 RABGEF1 PPP1R10 PPP2R1B RSBN1L TALDO1 KPNB1 NDUFV1 NFIL3 ZNF563 GOSR2 PRR14 ENOPH1 ZNF34 WBP4 RPL23A PPAT ADGRG3 HNRNPA3 SNN KAT6B TWF2 RPL7 PAIP2 MED13L STN1 STAG2 NT5C2 SNRPC RPN1 SLA2 SPAG1 RAD51B DYNLT1 PLXDC2 FAM162A YWHAQ RAD51C WIPF2 XPO4 GLUL TM9SF1 RAB5B PPP3CC MED9 SFMBT2 SDHB OSGIN1 STAT3 COP1 USP45 SBNO2 MRPL19 MXD3 ITPRIP NCF4 TFE3 TARS1 SH2D1A ZNF302 PTGS2 UBXN2B NFAM1 OSBPL2 PLIN3 MRPL46 PCMTD1 PPM1A ZNF586 NCBP2 LEO1 GIMAP6 MTMR6 METTL2A MRPS30 ZNF232 ZNF148 KDM3B CYRIB ZFAND3 SNX10 RILPL1 TSTD2 NIF3L1 LILRA6 NAA30 IARS1 SESN1 QKI STX3 MAP3K3 REM2 ZNF76 PDCL3 NRDC IKBKE TOMM7 POLH SRP68 CMTR2 STK40 RNF26 MTMR2 NCF1 NSUN2 TLE3 SLC2A3 MTIF2

Column: 41598_2017_15221_MOESM6_ESM.xlsx-GlattOut-Unnamed_191
Caption: The constructed network contained 21**5**  Supplementary Table 5
Genes (284): RP2 KIAA0232 R3HDM1 GMFG FBXO25 PPWD1 PANX2 MLF2 IPO9 MAP2K4 SNX18 NUP133 SNAPC3 ITPRIP RPF1 SLC36A1 RAB31 RMND1 SLC15A4 VMP1 MRPL15 TCIRG1 LIN7A DYNC2I1 PFKP STAM2 RFX5 HSPA9 KPNB1 PIBF1 FFAR2 LTBP2 RAPGEF2 POLR2K MTCH1 SSBP1 GPR160 DDX18 RICTOR VPS4B ELP1 GPANK1 TMEM126A MSN PTMA ZPR1 PDP2 NDEL1 KRI1 WBP4 SIDT1 SNN SCOC MAP3K4 ZNF691 PTPN12 FAM3C NUCLEOLIN PCYOX1L RTN4 MYO1F PPM1F NCF4 RPL39 RNF149 NLRP6 PGM3 SLC22A4 SDCBP RASGRP4 ZNF792 ERO1A RAB5B ZDHHC18 SIT1 SELL PTCD3 TOPORS KREMEN1 SMARCAL1 RAB5C TNRC18 PTER PHC2 MRPS27 PIP4P2 TNFRSF1B WNT10B IST1 PTPMT1 TAF1B PTAFR ZNF507 ST6GALNAC2 RABL2B YPEL5 RALBP1 ZBTB39 TOMM70 FAM120AOS RFFL MRPL43 RAB11FIP1 NSUN2 NFKBIZ KRR1 SULT1B1 LRRK2 SORL1 FOXO3 SIRPD SMURF1 E2F3 SLU7 SELPLG RNF130 GLUL NOL8 INPP5F USP9Y USP9X NLRC3 PRKACA STAU1 RIT1 FANCF UBTF STX3 TMEM127 HSPA6 ZAP70 PAK1 PLIN3 ORAI3 MRPS9 RAF1 MRS2 PPP1R12B KDM3B IP6K1 UBE2A SOS2 MINDY1 MAPKAPK5 RAB1A SARAF H3-3B ZNF45 ETAA1 IER3IP1 RCN2 MED9 MTFMT DIS3L LATS2 RNF115 COP1 PBX4 TRIM44 RGL2 NIN NUMB TBL1X TSEN34 TIMP2 PIGW H2AC18 SP140L SUSD6 RILPL1 STARD9 SH3GL1 PPP1R18 PACSIN2 GMIP HS1BP3 PLPPR2 SUDS3 SLC2A1 TNIP1 UROS PROK2 FAM53C NT5C2 TFRC PSMB3 IL27RA ZNF512B PELI2 TRAF5 RNF19B SP1 TMEM71 STAT3 TMEM237 SRA1 SKA2 POLR2M GLIPR2 ZNF267 DHX34 TOR1AIP1 PIK3R1 TLR1 PDCD11 GNA13 PDK3 TMEM154 TAF12 POLR1F ZFP82 RHOG SHOC2 MTMR10 SLC6A6 PDIK1L RRM2B TBC1D14 POLR3E MRFAP1 POLR1E PPP4C NCF1 RABEP1 MYEF2 ZNF200 SEMA4B ZBTB1 HSDL2 SH3BP2 TAMM41 ZNF414 PRKCD MRPS31 ITPK1 TRMT6 WASHC4 KLHL20 SDR39U1 USP53 WWP2 NFAM1 ZNF275 TMEM11 ZNF512 KCNE3 SAMM50 SUOX UBA5 TTC31 TANK MXD1 SELENOI VDAC3 RPS6KA1 MTF1 TAOK3 PCMTD1 CFAP44 NAA25 G3BP1 PLXNC1 NCBP1 BLTP3B TADA1 NVL GLT1D1 THYN1 MAP1LC3B2 SEMA4D SEC14L1 SCYL2 MAP4K4 ZBTB9 OXCT1 PAF1 PDE6B KPNA5 IMPDH1 PPIA ZFP36 ZFP62 PPIL2 P4HTM

Column: 41598_2017_15221_MOESM6_ESM.xlsx-GlattOut-Unnamed_193
Caption: The constructed network contained 21**5**  Supplementary Table 5
Genes (280): RXRA ZNF32 PAK2 SERTAD3 NAA38 TDRD3 PHTF1 KCNQ5 RAPGEF2 GRB2 TTC39B PSME3 RRP8 RAB3D N4BP1 NFAM1 MSRA ZRANB1 RAB21 MXD1 RTN3 SEPHS1 SREK1IP1 SVIL RPL5 TSLIG3A NDEL1 OSBPL2 NUMB UBE3A KDM4B RNF125 TMBIM6 ZBED4 PDCL3 SPAG9 HAL ZNF696 SPICE1 PELI2 SKAP1 TPP2 LRFN1 KIAA0232 MRM3 SEMA4A PORCN GMIP UXS1 RUNDC1 HSPA1A VMP1 DDX24 RNF149 ZNF485 RAD23B IKBKG ZNF7 PHF6 IDS ZAP70 STAT4 STAT3 SIPA1 TMEM126B XKR8 COP1 PXN RBBP7 MTR ELP1 SDCBP TRIM16 KCMF1 TSEN34 PPP1R12C STAT6 PANX2 PRR13 ITPA TMEM62 ZBTB25 PRAM1 NPTXR PCNX2 TMEM11 PARP1 KRR1 PDLIM7 FCGRT SGTB RINT1 SLC6A6 RNF167 KIF13A MRRF PGAM5 UBAP1 LAMP2 SMPD4 PHF20L1 PURA RASSF2 PTPRE NAA30 ZNF512B TMED3 POLR1E PEBP1 FBXO4 SNN PPM1K USE1 LIN7C UFL1 SEMA4F IRAG1 SRPK1 IQSEC1 SLC39A10 PDHX PNRC1 SELL MTRR SLC2A4RG SSU72 NRBF2 RILPL1 PPP1R16B ZNF510 DLG1 NTHL1 SYNJ1 EVL ILF3 SH3BP5L ZNF70 LY96 PRELID1 FLOT2 RAB8A TALDO1 MOB3A NCOA1 TMEM71 TSG101 ZNF337 PPM1A PPP3CA NCF1 NMNAT1 MTMR3 LYN TMEM109 FANCM PRKCD SCYL1 PHF23 SLC38A1 USP32 TTC31 MBNL3 RPL21 UBXN8 MAP2K3 TOMM70 MYO9B ETAA1 PIK3R5 RNF24 U2SURP NR2C1 RB1CC1 AREL1 SNX4 ZFYVE16 TSEN2 KNTC1 GNAI2 UPF2 SLC2A3 ZBTB41 USP9Y ZBTB11 MRPS12 SETD1B PI4K2B LTV1 TIPE2 SMAD3 GIT2 PECAM1 CNOT9 STX6 ITPRIP ZNF213 NAA15 GMFG HSPA6 UTP15 PAQR3 ZNF267 SUPT3H NNT NDUFAF4 ZFP36L1 GNB2 SMYD2 HLA-E PAPOLA PYGL ZBTB5 TRIM13 GNAI3 RAD50 RABIF RALBP1 MIER1 ZMYND11 PPM1M NEDD9 KMT5B RAB5B KLHL2 POT1 GPN1 MAP3K5 RMND5A ZNF320 SBNO2 TAOK3 ITGB1BP1 TRAT1 NFE2 TMEM167B RGS19 MAPK9 FANCF SUSD6 SETX PIK3R1 KIDINS220 TFE3 SPI1 ELAC2 MRPL16 IMPDH1 NECAB2 FOXO4 DIS3L2 TARBP1 NLGN3 PRKACB MARK2 STX3 SLAIN1 TBC1D10B SIRPA PER3 YIPF3 MRS2 TIMM22 RAD51C SLC36A1 SLA RNF111 SOD2 GLT1D1 TKT ZNF514 YY1AP1 NUP98 SEL1L RBBP9 NUP214 INTS2 RAB7A PDCD11 EXOG YTHDF3

Column: 41598_2017_15221_MOESM6_ESM.xlsx-GlattOut-Unnamed_195
Caption: The constructed network contained 21**5**  Supplementary Table 5
Genes (273): TCEAL3 PDIK1L UTP20 NDEL1 MYO1F RIN3 IFITM2 SLAIN2 SRSF8 EXOG PPP3CC LILRA2 PELI1 ITSN2 PPP6R2 ZNF76 SLC2A11 RALBP1 IPMK FGD3 HADH MSN SF3A3 SDCBP METTL2A MTA2 NAE1 RAB7A RMND1 FANCM PIGO WAC RAB31 PPP2R1B NRDC SOS2 GLIPR2 KLF12 ZNF253 GPSM3 RBMX SP2 RAB5C RECK PRPF39 NCOA1 M6PR TFE3 TMEM135 SHMT2 TOR1A LRFN1 MAP3K3 RCN3 RAB1A DEDD PPM1K PDLIM7 SKIC3 NUP98 PDZD11 KCTD21 NUP43 SF3A1 TCEAL1 USP32 SRRD FCGRT SLAIN1 UBAP1 PTPN6 TMEM88 ST6GALNAC2 RTN4 THYN1 PHTF2 LTO1 CDC50A GNPDA2 STN1 ZC3H12B GNB2 SP1 MRPS30 TM9SF2 PARP2 ZNF649 STXBP2 MCCC2 SUMF2 TAB2 LYN LANCL1 NADK2 PIP4P2 TSEN34 PITRM1 NEU1 LAMTOR3 TST GMFG NKRF LRRC8C EXOSC8 ZBTB41 SNRPA RALGDS RAC1 CYRIA SGK1 RXRB PRKCD STK40 NSMCE4A NNT SP140L PATZ1 UNC13D VMP1 RGS18 OSBPL8 NFE2 SYNCRIP UBFD1 PINK1 RTN3 ICAM3 DNAJC10 ZNF57 SSH2 MTFMT PPP1R16B TIMM21 RAD21 TRMT1 SULT1B1 RPL22 PRMT6 TUBE1 ZNF267 SYNJ1 KRR1 ZFP14 PPP1R12A PIK3CD NAA50 GMPR2 RP2 SAAL1 MBOAT7 QPCT TMEM154 ZNF512B NLRP12 ITGB3BP ELF2 MKS1 POGLUT3 ZBTB40 PLCG2 PKN2 RNF145 TMEM167B TOP1 MXD1 SLC19A1 SPI1 TBC1D1 MTO1 RNF13 ZFP30 VAMP3 ZBTB5 HMG20A MRPL3 PINX1 TSR1 HCLS1 PRKAR1A USP20 PUS7L PBX2 SEMA4C RUFY2 SLCO3A1 FNDC3B NBEAL2 SRFBP1 REPS2 NUDCD3 SIRT7 SC5D ITPRIP SHOC2 FBXO21 NPEPPS TMX4 YIPF3 OSBPL2 USP16 RASGRP4 KDM5C ZZZ3 SPIN3 TLR1 GOLGA2 TMPO MAP3K5 PACSIN2 PCSK7 PHF19 KPNA4 LAMP2 SAMM50 SF3B6 RNF24 FPR1 NDUFS5 TMEM11 UXT ZDHHC18 RAF1 TTC31 EXOC6 ZNF540 ST3GAL2 PYGL UBA1 PHF20L1 PEX3 NCF2 IL17RA ZBTB9 RNF10 KIAA0825 MAP4K4 ZNF621 SLC5A9 TBXAS1 IP6K1 PSMB3 AREL1 NCF1 ZNF558 NFKBIA SUSD6 PDCD11 ZNF22 FBXO25 ZNF641 LBR FBXO4 SEC14L4 SNN MTMR10 GNAQ RPL6 TMEM168 NR2C2AP POGLUT1 SH2D1A TRIB2 MRS2 HSPA9 PIGW UBE2G2 PHF21A SNX3 ZAP70 PXN RNF19B RASSF3 SERPINA1

Column: 41598_2017_15221_MOESM6_ESM.xlsx-GlattOut-Unnamed_197
Caption: The constructed network contained 21**5**  Supplementary Table 5
Genes (267): OSBPL11 SRSF2 MVP NFIL3 TBC1D1 SPIN1 RALGAPA2 KDM6B JAKMIP2 SKIC3 FMNL1 SEC14L4 TOLLIP PIGL NEK1 GOSR2 VEGFB ROCK1 KDM4B NUP107 UBE3A SH3GLB1 IL18RAP TNFRSF10C SKI IRS2 EXOSC9 PIBF1 GLS STX3 RER1 SPATA2 DEDD2 SMARCE1 H2AC6 KDM7A NSMAF PLXNC1 RAB27A NCF1 SLC41A3 PPP4R1 SNRPC LRPPRC RPL7 TMEM41A NOP56 GOLGA2 TMEM127 SSB RASA3 RAB11FIP1 PCBP1 NNT FBXO25 PDLIM7 SHOC2 DNAJC2 SCOC NCF2 NUMB PDE6B RINT1 ZMPSTE24 RPUSD4 POGLUT3 LANCL1 POLR3D TRAF1 LYST ST6GALNAC2 WDR89 LEO1 RAD23B KIAA1191 KRAS NFAM1 TMX2 SKA2 STRN4 REM2 SLC19A1 TBC1D14 PPP4R2 MYO9B SYTL2 RASSF2 SLC12A6 AREL1 ICE2 ZNF551 NECAB2 ZNF777 TRMT61A PSEN1 CYRIB KDM4C SERINC1 RAB32 LIMK2 ESYT1 MRS2 PLEKHO2 ZNF572 RAP1GDS1 RPS6KA5 TNRC18 SRSF10 PGAM2 N4BP1 MTMR10 SIDT1 METAP1 FGR PBX2 TPD52L2 TNFRSF9 TLR4 KLHL21 FCGRT EXOSC10 IPO9 RAD1 NDEL1 SLC16A3 ZNF691 ZDHHC21 PIP4P2 NOLC1 VMP1 MTMR3 TTC3 IARS1 MAPKAPK2 LBR GTPBP4 UBE2B WDFY3 STAT3 NCBP1 LTBP2 ZFP62 MAP4K4 NCOA1 TOP1 PAK2 IFNGR2 SOS2 TOMM70 TBL1X NUDT16 R3HDM4 RTN3 RNF24 IDS PDZD11 TYW1 WDR26 RAB24 UBA2 FRAT1 PSMD13 TDRD3 KATNIP RAB5B PELI2 FNIP1 POLR3C ZC3H8 ZNF746 PLCXD2 PSME3 RABL3 ST6GALNAC6 PECAM1 GNG5 RAF1 DNAJA3 SEC22C HNRNPH1 SP3 UTP15 ZMYM1 SIRPA TOPORS ROPN1L ZNF696 PCID2 UFL1 RAB7A SMAP2 PPM1F ZSWIM6 SF3B2 PRKCD GNG10 ST6GAL1 SLC25A23 ZNF589 VASP TOE1 SLC25A26 SMYD4 SAT1 SFT2D1 MYO1F TBC1D30 ZNF354C PRELID1 MRPL40 TFE3 PTTG1IP SELL ZMAT2 KIF13A CDC50A UTP18 EXOC8 TMEM109 SPRY3 IQGAP1 S100P FBXO31 SUPV3L1 ZFAND3 TAF7 RB1CC1 PRPS1 SDF2 HARS1 PPP2R1B PLEKHM1 PCMTD1 PRR14 MAEA NUP98 ORMDL3 ZNF286A ZW10 LILRA6 SLC7A6 MTF1 GOPC PACSIN2 SIGIRR KMT2E ITPKC RNASEH2B ZNHIT6 PHF20L1 UTP14A PIGO DCAF1 PHC2 RPL26 MKNK1 ZMYND11 UBR2 MCM3 ZBTB34 NUP58 NCOA2 FAABTP NFX1 SELPLG SPI1 TIMM21

Column: 41598_2017_15221_MOESM6_ESM.xlsx-GlattOut-Unnamed_199
Caption: The constructed network contained 21**5**  Supplementary Table 5
Genes (264): VASP LRIG2 TMEM184B GPR108 KDM6B ZNF594 HEMK1 RCOR1 MX2 TRPM6 MRM3 NCF2 P2RY8 FRAT2 FKBP3 UHMK1 GLT1D1 LAT2 RTN3 S100A9 NUAK2 SLC11A1 SH3KBP1 SMARCAL1 TMEM59 POLR1C TMEM134 PTBP3 RBPJ SP3 FOXO4 KLHL21 JARID2 DNAJB6 TSC22D2 SLC25A38 ZDHHC18 TMCC3 TDP2 MTFMT MARCKS LSM11 SLC9B2 IFRD1 PKN2 PIGM RBM23 KCTD20 RAB2A OSTM1 ILF2 ZNF664 WBP2 TLR4 TOP3A RAB2B TOPORS NOP56 SQOR PEX26 ZNF383 SKAP1 FCGRT ZNF18 RASSF3 RPL9 STAU1 SCMH1 TP53INP1 OGFOD1 ZNF146 TOMM70 PIGW LZTFL1 MIDN RNF41 STXBP2 SHISA5 RPL30 PCNX1 POLD2 NFE2L2 RFC1 FAM131A SLC41A1 SPAG9 NLRP6 ITCH NFAM1 UBXN2A TYW1 TCF20 NKRF NOP58 RABL3 CEP126 VPS36 PINX1 PNO1 GPSM3 PHF12 LMBRD1 UBE2H NADK NVL USP32 WDR89 WDR6 ITPK1 NDEL1 NOL10 PACSIN2 LNX2 DEF8 THOC1 FLI1 RAF1 XPO6 PDLIM7 VPS4B SHOC2 NUP54 LILRA2 SDCBP TCTN3 ZBTB24 ZNF248 KIF1B ZNF267 KDM4B FPR1 H3C4 TMEM41A MEFV HSPA6 LTBR KDM4C RAD50 NAE1 TADA1 ZNF567 TSG101 TMCC1 SLC43A2 PFDN1 UIMC1 SH2B2 FFAR2 PITRM1 TET2 DNAJC24 NSMCE3 SF3A3 RSBN1L PELI1 POMGNT1 SLC25A34 RHOG RAB3D RASGRP4 SLU7 SQLE TLR8 SLK PGM3 NCBP1 GSK3B MYO1F RPUSD4 TALDO1 RAB5C PREX1 MRPL48 PRKCB PSEN1 NDC1 LAMP2 TTC31 STX12 MAP1LC3A SKI FGR TRAF5 SNRPD1 IER3IP1 SRSF4 NEK7 PTER SPI1 PTCD3 PUM3 SLC38A6 EVI2A RAB7A GNG5 RP2 NUMB TP53RK MCPH1 SS18 GPAM TSPAN31 ZMYM3 ORMDL3 SIPA1L1 LTV1 RORA KIF13A MRPL17 MARK2 PXK PPP1R15A TUBE1 ZNF235 MTG2 SLC25A36 PGAP3 RBMS1 PTOV1 PDCD5 LIN7A NDST1 NFATC3 MKS1 SLC25A26 PPM1A EXOSC2 GOSR2 ZNF10 PXN PLEKHA1 UFM1 PRKACB UBA5 TBC1D1 SERPINA1 RASSF2 TOR1A NCF4 UBA2 SLC38A1 TREM1 PBX2 ZFY RALBP1 UBXN2B TSNAX IFT54 STK40 ZC3H8 MXD1 NAA30 MARF1 OBI1 STAT3 NEU1 WDR47 IFITM2 OSBPL2 PELI2 TBC1D19 FAR1 EXOSC10 RBMX

Column: 41598_2017_15221_MOESM6_ESM.xlsx-GlattOut-Unnamed_201
Caption: The constructed network contained 21**5**  Supplementary Table 5
Genes (259): MCCC2 RFC3 TOR1AIP1 PSEN1 NVL LRRC41 RFFL PRKCZ UBE2B RRAGC RAB4B EVL TOMM70 NRBF2 STAT5B TC2N NAPEPLD PHTF2 PLXNC1 ABRAXAS1 THYN1 CFAP97 RP2 UBE2N QKI PDXDC1 MNMIP1 RYBP TXN PINK1 PPP1R15B PIP4P2 LMBRD1 PELI2 PHF2 LPIN1 MAGOHB GPATCH2 FLII MME NCF2 MRPL43 SMC6 UNC119 VCPIP1 LNX2 RRP1B RCOR1 TFE3 FLI1 TPD52L2 ZNF420 SLC39A10 KIF13A S100P MEGF9 SLC6A6 NCBP2 STXBP2 RCN3 IGF2R NKRF SRA1 SIRPA PXN PPP1R3B ZC3H8 RASSF2 STARD10 TNFAIP2 ZNF680 GAB1 ZSWIM6 PPP4C GRB2 OXSM SIRPB1 UHRF2 UBE2W ZNF512B ZNF225 UBE2H XPO4 SLC38A9 N4BP1 UBE2R2 NUCKS1 ZNF343 PRKCD NOP10 LY9 SP2 TRA2B SLC9A1 SF3A3 FHDC1 SUPT3H PMS1 NFAM1 ZNF569 PYCARD NUDCD2 MCTP2 SMCHD1 STARD7 PDPK1 PHF20L1 TXLNG RAC1 MLX RNF10 F11R NIPBL SUCLA2 P4HTM USP10 LEO1 PHC2 RBM5 ZEB2 ZNF23 ZNF540 HACE1 POP5 LYN OSBPL11 SIRPD THOC2 TBC1D1 SLAMF6 RAD51C TXNDC12 STAM2 GPANK1 NLGN3 RPF1 FRAT1 CDC50A PDZD11 MKNK1 ZNF354A TM9SF1 KLHL2 TOP1 WDR36 KDM6B RALBP1 STAU1 MTHFS WIPF2 NOP56 LILRA6 PLEKHG3 FMNL1 PBX2 SRGN MRPS17 TSC22D4 TSEN34 NFIL3 POT1 GMFG HINT3 RRN3 ZNF41 SNX10 ZDHHC18 RPAP1 REXO2 PLXDC2 SHPRH MAEA RBL1 NDUFAF4 SPRY3 SHMT2 ZBTB25 MAPK13 RAD1 SIGLEC5 RNF145 KHNYN PUS7L DENND3 PHF19 ZMYND11 RAB7A POLR1B TLE4 OAZ2 IARS1 PTMA GSS SDCBP TGOLN2 MOB3A HSPA6 PAAF1 SUGP2 TMEM164 OSBPL2 ZC4H2 NAA15 DOK3 STX6 NOM1 RPL31 KDM3B SNX4 TMCC1 USP12 RAB35 WBP2 REPS2 RRAGB SLC35B2 TMEM33 NDEL1 UBA2 NUP98 NLRC3 POMGNT1 SLC22A4 PTTG1IP ZNF200 NAIF1 DNM2 TADA1 TRIB2 KCNE3 UBN1 RAF1 SEC22C SHKBP1 TMEM127 ITPRIP IFNGR2 WDR45 FLOT2 PLPPR2 IMPDH1 RNASEK EXOSC8 SLC41A1 PLEKHO2 FKBP1A LAS1L PDE8A TET3 IL17RA MARF1 TAF4B PTPRC RAB5B KIAA1586 ITSN2 SUN2 UBA3 MXD1

Column: 41598_2017_15221_MOESM6_ESM.xlsx-GlattOut-Unnamed_203
Caption: The constructed network contained 21**5**  Supplementary Table 5
Genes (259): SIGLEC5 KDM7A PPIE SLC39A14 XPO6 NOP56 MARK2 SNX5 TMEM88 WIPI2 TADA2B STN1 MAP1LC3B ZNF674 ZNF451 DYSF IL6R RAF1 RNF10 PI4K2B WRNIP1 ZNF507 SLCO3A1 NEK6 PELI2 ZNF563 PALB2 SNRPN PASK TIA1 TDRKH TIMCC MAP1LC3A NGDN RSPH14 RASGRP4 TRAM1 H3-3B KPNB1 TMCC3 RNF125 NDC1 DENND5A LRBA RPUSD4 PES1 VPS36 MGAM RGL2 TBC1D10B RPL39 PPP2R3C NOP16 SORL1 PPP4C TNFRSF1A RAB21 STAT6 MKRN1 TSTD2 STX3 USP53 MYO1F IL1R1 OSCAR RECK PDCL3 PRKAB2 SMARCAL1 NLRP12 TTLL1 PHC2 RASSF2 YTHDF3 SUV39H1 TG TOPORS SUPT4H1 PAFAH1B2 RAB5C UBXN4 ORC5 FMNL1 SLC25A38 WDR75 HCFC2 MRM3 PURA RALBP1 SUSD6 KLHL8 PRPS1 ZNF570 MKLN1 SVIL NTNG2 MRPS12 RBM19 RBM10 TC2N TRMT6 PPAT SLC41A3 FAHD2A PSEN1 NUAK2 SERPINA1 SMYD5 NFAM1 SIRPA LYST GAB2 KDM4C IFRD1 RALB USP13 MAML3 SELL UBXN2B PMS2 STARD5 SLC12A9 NCF4 MMAA ZFAND3 UBR2 RTN3 NUP43 SRGN TTC4 PIGO NCBP1 KLHL21 USP3 KIF13A SLC25A37 USP14 RNF111 ICAM3 SRSF7 ZNF146 PACSIN2 PPID SLC11A1 SHOC2 SRP68 SLA TGFA UBE3A PPIH GNAI2 POGLUT3 ZCCHC18 SYNJ1 RRP15 PIP4P2 HBP1 FRAT2 VPS37C ZBTB39 CMTR2 UBASH3A PA2G4 JDP2 SNN NUP133 PDHX FOXO3 STX7 R3HDM4 TET2 SUPT7L UBE2H KTN1 UNC13D FKBP9 QKI KRABD5 PPIL2 COP1 RHOA IP6K1 ULK1 MLF2 RGS2 MRPS18B RRN3 ZNF14 TOP3A NPEPPS N4BP1 USP15 PLIN3 SLC25A32 RAD51B ZNF133 SLC8A1 RBBP7 PFKFB4 SLC43A2 PIK3CB HACD3 PSMC2 TIMM22 SNX10 RALGAPA1 LMNB1 ZNF586 FKTN IFITM2 KDM5B UBE2B LRRK2 PIK3CD THYN1 ZNF260 POLR1E NFE2L1 PKN2 MAK16 RASGRP1 ZNF251 TFE3 RFX5 PADI2 TASOR ZNF22 GSTCD SCMH1 OSBPL2 FOSL2 UPF3B ICE1 SIPA1L1 NAA25 PLEKHM1 TMEM33 RAB7A PHF21A POMGNT1 PACS1 RPF1 PLPPR2 SMNDC1 LSM11 GTPBP4 SMARCAD1 RASSF3 TMEM203 DPF2 RHOG TRIM37 MRPS27 THAP12 MNDA SP3 POLR2M GPN1 HMGCR

Column: 41598_2017_15221_MOESM6_ESM.xlsx-GlattOut-Unnamed_205
Caption: The constructed network contained 21**5**  Supplementary Table 5
Genes (257): RYBP KDM6A SINHCAF USP10 RASGRP4 PANX2 HNRNPH2 PTPN6 SLC9A1 MANBA MVP ZNF785 NPL TGDS OXCT1 DGAT2 NVL THAP7 GABARAPL1 SMARCAD1 PIP4P2 PEX26 ZNF302 ZBTB4 RAB18 PPP2R1B SUPT7L PAF1 RNF111 RNF125 RFC1 SORL1 STK16 SNX11 MIS18A NOP56 GTF2H3 RAD1 SLC41A1 SMCHD1 TLR1 WDR36 RBMX PIK3CD PDPK1 SPOCK2 YIPF3 GCFC2 USP32 SUMF2 ROCK1 MAP7D3 SMARCE1 LARS2 PXN HBP1 BLTP3B GAB1 TAF9 ZNF84 NPEPPS EIF2B5 PATZ1 IFT54 PLEKHG2 USP12 RAD23B KDM6B RCOR1 TMEM234 USP46 XPO4 TBC1D30 PHF23 PTPN14 MAP3K11 TSEN34 ILF2 IFRD1 TIMP2 TDP1 FLI1 UGP2 TBCD PREX1 RPL6 SSH2 IRAG1 SSBP3 NRBF2 RANBP1 TPRG1L LRP10 ZNF570 THOC2 HAL IFNGR2 PIBF1 SBDS NFX1 TARS1 NUMB USP54 PHB1 SOD2 ZNF551 RPL26 THOC1 OSBPL2 NCOA1 FAM120AOS FOXO3 POLR3D RBM23 RNF24 MOSPD2 RAB7A NTHL1 LTBP2 PPAT KAT8 NCOA2 IGF2R MNAT1 ZNF287 RTN3 RRAGC SLC9D1 RNF149 RPS6KA5 XPNPEP1 RAB11FIP1 WAS FRAT1 RGL2 SLC25A44 PRMT9 KATNIP OTUD4 SPATA2L ZFYVE16 TMEM127 SDCBP SF3B6 TALDO1 RAD51C SPI1 SUSD6 UBR2 SIGLEC7 ULK1 POLA1 MRPS21 ZNF512B VASP KIF20B HCLS1 FAM3C NFIL3 SNX18 PAK2 NOP2 TBL1X RBL1 LAMP2 PACSIN2 UBE2N TIMM21 MNDA USP16 MXD1 SNX10 TOM1 FLOT2 H2AZ1 RXRA PPM1D TBC1D14 ZNF200 PPP3CC RFX1 FPGS RAB5C PPIP5K1 ZNF639 UBE2A UTP15 MAST3 RPAIN PISD UBE2R2 STAT3 RIC8B JMJD1C PHF12 RGS2 TRAPPC8 MAP3K2 MKS1 PYCARD LYSMD4 PPOX PDLIM7 PGD PCNX1 SIRPB1 ZNF582 USP9Y TTC31 UFD1 NCF1 SNAP23 TSHZ3 MAP2K7 THYN1 ZDHHC21 LSM10 LARS1 TMEM71 IPO9 TMEM64 TRMT6 LARP4 SLC39A8 SRP68 LRG1 MAPK1 UPF2 NFAM1 GPSM3 NCF4 PLXDC2 PTBP3 SSB PPM1A RASSF2 PRKAR1A SLC30A7 GAB2 IL6R RRN3 ZNF461 ZNF30 PIK3CB TARBP1 ZBTB34 TNFRSF1A LUZP1 GNB2 SLC39A10 STXBP3 USP15 SLC26A2 STX3 LRCH1 NOC3L OXSM
